Paper: PMC6561916
Source: Rummagene, which extracts columns of genes from supplementary tables. Genes are given as human symbols even where the study used another organism, and not in the table's order.

Column: 41598_2019_44865_MOESM3_ESM.xlsx-nCounter_Stem_Cell_Panel-Unnamed_0
Caption: As both validated miR-**2**  Supplementary Dataset 2
Genes (194): DVL2, GUSB, SOX2, WNT3A, WNT6, FGF4, PSEN1, CD4, WNT11, CDC42, PRKX, WNT9A, CCND1, FZD6, CCNE1, ACTC1, S100B, NUMBL, WNT8A, COL2A1, CIRSR, CTNNB1, MAPK10, DTX3, RFNG, ABCG2, WNT9B, WNT10B, PRKACB, CTBP1, CSNK2A1, GLI3, TAB1, HES1, FZD5, ISL1, GAS1, SHH, CSNK1A1L, PRKCQ, HPRT1, NCOR2, STK36, PRKCH, APC, SUFU, NCAM1, GSK3B, CDH2, WNT1, PRKCI, DLL1, KAT2A, BMP1, WNT5A, FRAT1, NOTCH1, NLK, WNT2B, ADAR, PPP2CA, CREBBP, NANOG, CSNK1G1, CSNK1G2, ALDH2, JAG1, IGF1, MAML2, DVL3, CSNK1A1, MME, WNT7B, PPP2R5C, PRKD1, PPP2R5E, WNT8B, JUN, TBXT, CTBP2, HDAC2, CCND3, LFNG, RB1, NCSTN, FBXW11, MAPK9, PPARD, LDLR, WNT5B, PLAU, FZD8, GLI2, CD44, BTRC, KAT2B, PSEN2, WNT10A, APH1A, DLL3, RBPJ, WNT7A, ASCL2, TLE1, LRP2, NOTCH3, HHIP, DTX1, NUMB, NOTCH4, CDH1, FOXD3, PRKACG, FZD2, PRKCD, KRT15, DVL1, BMP2, FZD1, PRKCG, PRKCA, WNT2, RHOA, PSENEN, CSNK1D, FGFR1, FGF2, IHH, CCNA2, CD3D, ZIC2, SNW1, GLI1, ALDH1A1, WIF1, MAML3, CSNK1G3, PPARG, CLTC, PAFAH1B1, PRKCZ, CD8A, WNT3, PRKCE, DHH, CCND2, SMO, TUBB, RAB23, GJB1, AXIN1, PRKACA, NOTCH2, ADAM17, PGK1, MYC, SMAD4, EP300, FZD10, CXCL12, GDF3, BMP3, DLL4, COL1A1, JAG2, DTX3L, WNT4, MFNG, FZD3, FURIN, FZD7, FOSL1, CTNNA1, FBXW2, FZD9, GAPDH, WNT16, PDX1, CD8B, TCF7, DTX2, SFRP4, MAP3K7, PRKCB, HDAC1, SOX1, MAML1, FGF1, CSNK1E, TERT, DTX4, MYOD1, FOXA2, RAC1

Column: 41598_2019_44865_MOESM3_ESM.xlsx-nCounter_Stem_Cell_Panel-Unnamed_2
Caption: As both validated miR-**2**  Supplementary Dataset 2
Genes (42): MAPK1, CD8A, FGF1, WNT9A, BMP2, WNT2, SMAD4, NOTCH3, MAML3, COL2A1, CD3D, BMP1, HDAC1, CREBBP, CDH1, CCNE1, FOXA2, PDX1, SNW1, CD8B, KAT2B, FBXW11, MYOD1, RB1, WNT2B, WNT9B, ACTC1, PRKD1, ADAM17, PRKCI, NOTCH1, CTNNB1, PRKCA, HES1, MAPK9, CDH2, PRKCH, PSEN2, SMO, KAT2A, FGF2, GLI1

Column: 41598_2019_44865_MOESM3_ESM.xlsx-normalised_Data-Unnamed_0
Caption: As both validated miR-**2**  Supplementary Dataset 2
Genes (151): CSNK1G2, STK36, CSNK1A1, JAG2, ADAM17, CLTC, FZD3, SNW1, PSENEN, CDH2, PSEN1, FZD7, FBXW11, GSK3B, SMO, FURIN, CSNK1E, EP300, GAS1, HDAC1, MAML1, PRKCD, DLL3, WNT10B, FGF1, FOSL1, FZD2, NCSTN, GLI1, NOTCH2, APH1A, RAC1, PAFAH1B1, AXIN1, FRAT1, MYC, RHOA, DLL4, MAP3K7, ZIC2, GJB1, PRKCA, CD4, COL2A1, GLI3, MME, PPP2R5E, ALDH2, JUN, FGFR1, CTBP1, WNT5B, CSNK1G3, KAT2A, PGK1, FZD6, DTX2, RFNG, GUSB, CCND1, HES1, KAT2B, GAPDH, JAG1, SOX1, WNT9A, CDK1, DVL1, PRKCZ, PPP2CA, TUBB, NCAM1, LFNG, MAPK9, CCNA2, LDLR, PRKCB, CD44, PRKACA, CTNNA1, PPARD, FZD1, PRKD1, BTRC, CCNE1, SUFU, PRKCQ, SMAD4, PLAU, TCF7, RB1, CSNK1G1, NANOG, DVL2, MAML3, GLI2, RAB23, ISL1, RBPJ, ADAR, COL1A1, CCND2, BMP1, PSEN2, WNT2, CXCL12, KRT15, DTX3, MAML2, PRKCI, FBXW2, CSNK1D, CSNK2A1, FGF2, CTNNB1, ALDH1A1, HPRT1, TLE1, DTX1, DTX4, NOTCH4, DLL1, NUMB, NCOR2, PRKX, CTBP2, DVL3, NOTCH3, WNT10A, PPP2R5C, FZD8, CIRSR, NUMBL, PRKCE, NOTCH1, ABCG2, WNT3, APC, WNT16, POU5F1, CDC42, WNT5A, NLK, CREBBP, PRKACB, FZD5, CCND3, DTX3L, HDAC2, PRKCH, TAB1

Column: 41598_2019_44865_MOESM2_ESM.xlsx-target_prediction_overlap-2000-2018_QIAGEN_All_rights_reserved
Caption: change of ≥2 and an adjusted p-value of < 0.05 (Fig. 3B) (Supplementary Data **1**)  Supplementary Dataset 1
Genes (8): ITGA5, PLEKHB2, PPP1R12C, C2orf69, ANKRD44, SERTAD3, TGIF1, KIF5B
